Paper: PMC9935575
Source: Rummagene, which extracts columns of genes from supplementary tables. Genes are given as human symbols even where the study used another organism, and not in the table's order.

Column: Table1.DOCX-0-Table_S1_Genes_differentially_expressed_in_ccRCC
Caption: Click here for additional data file
Genes (106): LAMB4, COL6A2, NID2, COL8A1, COL6A1, COL9A2, ITGA2B, SLIT1, COL4A4, ADAMTS18, ADAMTS10, FREM1, COL5A1, SPARCL1, MMP21, ITGA4, ADAMTS4, SERPINF1, SPARC, HMCN1, TLL1, TIMP1, HAPLN1, ITGA7, MATN1, COL4A1, VWA2, LOXL2, TNC, MEP1A, POSTN, SEMA3B, FBLN5, UNC5B, COL4A3, ADAMTS20, ITGAM, FN1, ITGB6, LAMC2, ADAMTS19, ADAMTS15, COL9A3, LUM, VWA1, P3H1, NELL2, SLIT2, THBS2, LAMA2, NTN4, DCN, ITGA10, COL4A5, FREM3, COL15A1, ADAMTS7, FBLN1, BCAN, MMP14, ITGB2, EGFLAM, CSPG4, NPNT, FRAS1, ADAMTS14, ADAMTS16, FREM2, ADAMTS8, EVA1C, PXDN, THBS4, ADAMTS2, NID1, TENM1, FGF9, COL14A1, COL6A3, MEP1B, HSPG2, GPC5, LOXL4, BGN, SPON2, UNC5A, LAMA4, DAG1, COL4A2, ACHE, ITGA5, MMP17, ACAN, TGFBI, VCAN, MATN2, GPC3, EFEMP2, LAD1, NELL1, CD44, MMP7, ANG, GPC2, COL4A6, ITGAX, OGN

Column: Table4.DOCX-0-Table_S4_Differential_expression_analysis_of_the_genes_used_for_BMRS
Caption: Click here for additional data file
Genes (7): ADAM8, CCDC85A, HJURP, C8G, P4HA3, ANK3, AJAP1

Column: Table3.DOCX-0-Table_S3_Results_of_the_univariate_cox_regression_analysis_of_differentially_expressed_genes_between_BM_clusters
Caption: Click here for additional data file
Genes (411): SLC17A9, AVPR1B, DLGAP5, THBS2, TPX2, C1QL1, DIRAS2, GRIN2D, PPARGC1A, UNC93A, WNT7B, C1QL4, SLC22A6, MTURN, CIDEC, WNT4, NR3C2, STEAP3, GTSF1, LOX, DPEP1, FBXL16, CCL11, SUCNR1, IRF6, HAO1, ACHE, TREM1, HRH2, FUT6, HAO2, RGS17, C6orf118, RGS20, DQX1, CLIC3, FSTL4, ENPP2, ENAM, SLC6A19, CDS1, AGMAT, STYK1, CLDN10, HIBCH, TRIM15, AIM2, NEBL, MTTP, GNB3, F2, TNN, QRFPR, CASR, SCGB1D2, FOXM1, FN1, SLC5A1, PITX1, CDKL1, GPR45, SMIM24, CPN2, PAQR5, SLCO5A1, SAA4, CCND1, ADGRV1, APBA2, CEBPB, ANGPTL8, ARC, FAM107A, PTH1R, ESRRG, NRXN2, SLC5A12, SULT1C4, TMEM174, CA4, MPP2, CDKN3, SLC22A12, ATP2B3, GLYATL1, BSPRY, WFDC10B, PDGFD, ALDH6A1, KIF2C, FAM110C, KCNV1, GJB2, TICRR, SCN4A, CPNE7, ENTHD1, OR10Q1, TUBB3, RSPO4, SLITRK5, FNDC1, CLEC4M, APOC2, CDKL2, SORCS1, ZIC2, CD44, MT1F, CALB2, KLF17, ZNRF3, TRNP1, MYL3, TMEM132A, BIRC5, APOL1, TAC3, RGCC, ADAM12, PTPRH, CD7, GPR84, ZP1, IL20RB, ADAMTS12, MDK, CORO6, RAB3B, MCOLN3, TROAP, CPA4, DGKI, TIMP1, CEP55, CGN, ADH1C, PLA2G4D, ADAM8, SPOCD1, MARCO, CYP26A1, GJB1, DEPDC1, RASL11B, E2F7, SYN1, UBE2C, NUF2, FAP, ANK3, TM4SF19, MXRA8, MNX1, NTNG2, KCNJ15, GATM, ANLN, SLC6A7, GAL, IGFL2, PRR11, ASGR1, F2RL3, CXCL5, CST1, ORM2, ADAMDEC1, KCNN4, F11, DLG2, CD36, EDNRB, SEMA3A, KIF20A, ITIH1, TRPV3, XIRP1, CENPA, CILP, COL1A1, NKX2-2, NPY4R, LRRC19, SERPINE1, CDH9, RDH12, MSRA, DLX4, BARX1, RUNX1, ADGRG3, PODNL1, TEX19, ARL4C, WDR72, ITIH3, PCCA, PABPC4L, KERA, SKA1, CCSER1, PRAME, GDF6, SERPINF1, GAS1, LDHD, TRIML2, NTN4, CDCA3, WNT10B, CCNB2, UCHL1, GGACT, PLG, WT1, ABCG2, PSAT1, RDH16, CLEC18B, GPAT3, PRG4, CILP2, IL11, PLCL1, COL5A1, C11orf86, NEUROG3, ADAMTS14, CHST6, PDGFRA, RRM2, FREM1, GREM1, STOML3, PITX3, PANK1, PLPPR4, SH3GL3, TRIM46, PYCR1, JSRP1, TRIB3, ZNF189, EPHX2, ATP8B3, COL11A1, ERC2, IL2RA, COL4A4, KRT78, NKX3-2, INHBE, COL6A2, CLVS2, GBX2, LARGE2, PLAC1, CDC25C, SLN, COL3A1, HAS2, P4HA3, KIF14, SLITRK3, SLC17A3, HOXA13, FDCSP, SPHK1, FBP1, GXYLT2, EN1, TMEM72, PTPN3, MAPT, CYS1, ETV4, TDO2, IQGAP3, MMP9, CHI3L2, MAGEA10, LPA, ITPKA, PPEF1, CYP4F3, ZIC5, PDGFRL, ATP11A, PGLYRP4, IGF2BP3, CDCA8, CRP, LUM, RNASE2, CYP4A11, HTRA4, HAMP, TUBAL3, PPP1R1A, GYG2, RYR2, ORM1, SP7, PKHD1, C2, AADAC, AURKB, FAM78B, ROS1, IL31RA, BUB1, COBL, PLAU, KIF4A, HPX, PTTG1, APOLD1, CYP2J2, COL6A3, OCLN, CCDC85A, MYBL2, VGLL3, TOX3, PYGO1, SLAMF9, MOXD1, PCK1, CTHRC1, SLC47A1, KL, C1S, SLC17A4, ACAD11, CLEC18C, MUC12, SPACA3, SLC5A8, COL1A2, ABTB3, DRGX, AQP9, CLMP, PDIA2, ALX1, PRRX2, CA2, CCIN, CDCA7, KIF18B, EBF3, C1R, AJAP1, NLRP6, CNPY1, C6orf141, CCNO, SLC22A13, SPC24, NCAM2, MIOX, LRG1, TNFSF14, SPON2, KDR, SLC6A13, ADH6, C8G, GRIK3, PLK1, USP2, KCNH3, PADI3, SSC4D, SLC22A4, CBS, POSTN, ANXA13, IYD, GTSE1, PRUNE2, DMRT3, PCBP3, PLAUR, EPYC, FREM2, NEK2, CDC20, MELTF, ACAT1, RERGL, CDH15, ITIH4, DACH2, C1orf210, TNFAIP6, MMP13, KCNK17, CXCL13, SOWAHB, CLCN5, TWIST1, DDC, CLIC5, HJURP, PTGES, CARD14, AIF1L, LAIR2, TLL1

Column: Table2.DOCX-0-Table_S2_Results_of_univariate_cox_regression_analysis_of_the_differentially_expressed_BM_genes
Caption: Click here for additional data file
Genes (49): FREM2, MMP7, TIMP1, SPON2, ITGAX, COL4A5, ADAMTS16, TGFBI, COL4A4, SPARC, ADAMTS14, MMP17, NID1, COL6A2, ITGA7, HMCN1, COL9A2, COL15A1, COL5A1, CSPG4, SERPINF1, ITGA4, VWA1, GPC2, COL6A1, ADAMTS10, COL4A2, COL4A1, UNC5B, FREM1, SPARCL1, FBLN1, CD44, COL4A3, MEP1A, NPNT, ACHE, TLL1, P3H1, ANG, NTN4, MATN1, HSPG2, COL6A3, MATN2, ITGA2B, LAD1, FRAS1, LUM
